Paper: PMC11250826
Source: Rummagene, which extracts columns of genes from supplementary tables. Genes are given as human symbols even where the study used another organism, and not in the table's order.

Column: 41467_2024_49692_MOESM4_ESM.xlsx-Supp_Data_3-Unnamed_3
Genes (11): ATM, BRCA2, BRIP1, CHEK2, FANCM, FH, MSH6, PALB2, PMS2, SDHA, VHL

Column: 41467_2024_49692_MOESM4_ESM.xlsx-Supp_Data_4-Supplementary_Data_4_Summary_of_coding_driver_genes_for_clear_cell_renal_cell_carcinoma
Genes (38): ABL1, ARID1A, ARID2, BAP1, BRD3, CUL3, DCTN1, ELOC, EZR, FBXW7, GPHN, HIF1A, KDM5C, KMT2C, MGA, MTOR, MYO5A, NBEA, NIPBL, PARD6B, PBRM1, PDGFRB, PIK3CA, PRPF8, PTEN, RPL22, SACS, SETD2, SMARCA4, STAG2, TET1, TET2, TP53, TRIP11, TRRAP, TSC1, VHL, ZNF800

Column: 41467_2024_49692_MOESM4_ESM.xlsx-Supp_Data_6-Supplementary_Data_6_Summary_of_non-coding_driver_regions_for_clear_cell_renal_cell_carcinoma
Genes (21): ADGRL3, BANP, BCAT2, BRD2, CCDC107, COX14, CRIP3, FAM90A10, FANK1, FBXL4, GOLIM4, LINGO4, LTA4H, PBRM1, PRAMEF9, RSU1, TAF11L6, TERT, USP17L18, VHL, WDR74

Column: 41467_2024_49692_MOESM4_ESM.xlsx-Supp_Data_7-Supplementary_Data_7_Summary_of_actionability_of_driver_genes
Genes (10): ABL1, ARID1A, ARID2, BAP1, FBXW7, MTOR, PDGFRB, PIK3CA, PTEN, VHL

Column: 41467_2024_49692_MOESM4_ESM.xlsx-Supp_Data_10-Unnamed_14
Genes (5): AJUBA, CDKN2A, GTF2I, PTEN, UNCX

Column: 41467_2024_49692_MOESM4_ESM.xlsx-Supp_Data_22-Supplementary_Data_22_Landscape_of_survival_analysis_results_for_select_variables
Genes (7): BAP1, KDM5C, MTOR, PBRM1, SETD2, TP53, VHL
